Paper: PMC11331578
Gene lists read by software from the paper's tables and supplementary files (Rummagene). Names were converted to human gene symbols, whatever the organism studied; row order is not kept.

Column: sj-xlsx-3-tct-10.1177_15330338241277584.xlsx-pyroptosis_gene-gene_symbol
Genes (57): AIM2, APIP, BAK1, BAX, CASP1, CASP3, CASP4, CASP5, CASP6, CASP8, CASP9, CHMP2A, CHMP2B, CHMP3, CHMP4A, CHMP4B, CHMP4C, CHMP6, CHMP7, CYCS, DHX9, ELANE, GPX4, GSDMA, GSDMB, GSDMC, GSDMD, GSDME, GZMA, GZMB, HMGB1, IL18, IL1A, IL1B, IL6, IRF1, IRF2, NAIP, NLRC4, NLRP1, NLRP2, NLRP3, NLRP6, NLRP7, NLRP9, NOD1, NOD2, PJVK, PLCG1, PRKACA, PYCARD, SCAF11, TIRAP, TNF, TP53, TP63, ZBP1

Column: sj-xlsx-4-tct-10.1177_15330338241277584.xlsx-DEG_results-baseMean
Genes (56): ACAP3, AGRN, ANKRD65, ATAD3A, ATAD3B, ATAD3C, AURKAIP1, B3GALT6, C1QTNF12, C1orf159, CALML6, CCNL2, CDK11A, CDK11B, CFAP74, CPTP, DVL1, FAAP20, FNDC10, GABRD, GNB1, HES4, INTS11, ISG15, KLHL17, MIB2, MMP23B, MORN1, MRPL20, MXRA8, NADK, NOC2L, OR4F5, PERM1, PEX10, PLCH2, PLEKHN1, PRKCZ, PUSL1, RER1, RNF223, SAMD11, SCNN1D, SDF4, SKI, SLC35E2B, SSU72, TAS1R3, TMEM240, TMEM278, TMEM52, TNFRSF18, TNFRSF4, TTLL10, UBE2J2, VWA1

Column: sj-xlsx-8-tct-10.1177_15330338241277584.xlsx-Sheet1-Unnamed_0
Genes (9): AGRN, CALML6, GABRD, NADK, PLCH2, RER1, TMEM240, TMEM278, UBE2J2
